Paper: PMC6582306 (part 2 of 3)
Source: Rummagene, which extracts columns of genes from supplementary tables. Genes are given as human symbols even where the study used another organism, and not in the table's order.

Column: Supplemental_Material3.xlsx-Module_genes-green
Genes (677): SPRYD3, MGARP, ADRB2, BMAL2, PLCB2, APOL5, FAM174A, TMEM45B, FRMPD1, KCNIP3, SULT1B1, PTX4, PTPA, ADRA1D, HDC, PLCG2, TMPRSS7, NRGN, CCL28, LGI1, SERPINB8, SLC35F4, SUOX, INCA1, PLB1, ADAMTSL2, MYO18B, NR4A1, OAS3, OR2T8, MUSK, NOS2, MYOC, SERPINA10, C3, DGKZ, BEX5, EGR1, WNT10A, PDE4C, CDKN1A, FRMPD2, GAD1, SLC22A2, CRTAM, MYO3B, TAFA4, PLXND1, RARB, VSIG2, TRAF3IP3, ARHGAP10, IL2RB, C7orf25, RASGEF1A, GRIN1, NUCB1, PCMT1, NDRG4, FAM110C, GPR87, AMDHD1, GUCY2C, BSG, OR52N2, CILP2, MAP3K15, IKBKE, TSPYL6, OLFML2B, CAMK2B, CD14, METTL21C, GCH1, BAIAP2, ENTPD3, ATP8B3, ADCYAP1, CHST13, HEXA, OR13J1, PIK3C2G, SLC30A3, RNF11, POLR3G, FLT3, HS1BP3, EPHX4, ARHGAP6, TRIM54, SYT15, PPEF1, ELOA2, INS, SLC25A26, CYP2C19, SCG5, WNT1, BDNF, ARF3, DNAAF11, C5orf52, GPRASP1, SYT17, BNIP3, REEP5, SCHIP1, ENPEP, CAMK2N1, ZDHHC14, GPR3, FIBCD1, TRIM69, ANXA6, FBXO16, RASGRP4, RSAD2, SUSD3, AIF1, SLC17A7, CIDEC, OAS2, HTR1D, PRR29, MICAL2, ABCB1, ABCA5, COL10A1, SNAPC5, ADAMTS8, PRRG4, TAF13, ST6GALNAC1, SEMA3G, HSD17B11, A2M, GPR61, PACRG, GPD1, QTGAL, MTARC2, ATOH7, CKMT1B, LGALS13, TMEM184A, TAFA3, RSPH1, TMEM59L, C1R, WAS, SNCA, FOXP3, KCNJ8, ANOS1, RMDN2, LARP6, GSG1L, SRD5A3, ANKRD29, MLIP, PGBDF, CTSB, DNAJA4, CCNP, CPXM2, CAPSL, C16orf54, HCLS1, RAET1L, KCNIP1, KCNK13, KRTAP1-1, RNF183, RPS6KA4, KRT77, RRH, NRN1, NPTXR, FBLN5, PLD5, COL6A5, LMOD3, TBXAS1, OR2T33, CRELD1, FLOT2, FAM43B, VSIG1, FZD5, CCDC87, TSPAN7, PRRT1, DNAH7, CLXN, ACY3, TRIM22, ITIH5, JDP2, RNF175, TWIST2, CFAP61, PLCH1, UBE2F, CASR, ARPC5L, MEPE, CYP24A1, CHRD, OTOL1, LURAP1, GPR149, ITPKA, AGBL4, KCNH4, TPSAB1, MYCT1, BECN1, SIGLEC6, PRKCZ, ALPK3, CPZ, MAEL, TAMALIN, PTPRB, GPR174, EPHB3, DUSP14, SERPINI2, CACNA1G, CHD5, KCNK18, GHITM, LRRC53, SCOC, PGLYRP2, GPR160, PNMA8B, SNCB, S1PR4, CHN1, IL17RA, CDK5R2, HPRT1, DHRS2, NRIP3, KCNK3, VAMP2, MMP3, PRR15, CD1C, CHRNB3, RWDD2B, ARHGEF4, CELF4, FOS, LRTM2, DRC7, OAT, FCRL6, CD33, ERP27, MX2, MAPK13, CTSO, TNXB, SERPINI1, CDADC1, ADAM11, LRATD1, CAMKMT, NPTN, P2RX5, CLIC5, AP4S1, CPNE6, GSTA2, ERICH5, CFAP107, ARR3, CPE, HSPA12B, MYH4, NELL1, SYTL5, ADAM29, SPI1, PARP15, NRROS, SMIM43, RASSF3, MS4A8, NGEF, PDHB, PLD4, NEFL, RILPL1, CD27, MSGN1, EPHA1, LRRC38, C2CD2L, VIPR2, DRC1, METTL1, SULT4A1, FGF16, CHRNA6, TMEM71, TDO2, KCNH3, NPHP1, TSGA10, GABRG1, CCDC13, SERPINA9, CLYBL, CASS4, YARS1, ADCK1, SLC39A8, KLF17, VCX3A, TMEFF2, FFAR4, TNFSF8, PTHLH, LECT2, RASGRF1, CMAS, TAF7L, SEC14L2, TMEM38A, OSBPL1A, HSD17B13, CALM3, RDH12, PTGS2, CALHM3, ERN2, KCNC3, ACRV1, RBM46, PSMG1, NKIRAS1, ZNF467, STYK1, GNAT3, MYO1F, BNIP5, SARAF, RUBCNL, CYTH4, ASPH, VGF, SLITRK2, KIF9, TRPV2, AOC3, EGR4, FBXL22, CHRM4, FBXO41, PLCD3, IL18, HPCA, GOT1L1, RAPGEFL1, FILIP1, SCG3, RGS14, UBE2E2, APBB1IP, BMX, C3orf52, LRRN4CL, RAMP3, VWA2, KCNJ12, MOCS2, CACNG3, KCNK17, PRKCG, UBXN8, HTR3E, FAM170A, ATP6AP2, PPP1R7, ALOX5, SPAG6, KCNMB2, BIN1, DCTN1, PLD3, CES1, ANO2, KCNJ4, PRMT8, CHRNA2, RGS22, PEX7, CIB4, SATL1, ALPL, SETD3, CATSPERT, LPA, LRPAP1, RFTN1, RAB3A, ECM2, CFHR5, KIF17, VIT, NUGGC, SPRYD7, GABRA5, OR52N4, KCND1, TTC7B, ERFE, FKBP2, CABCOCO1, SP140L, C12orf42, CFAP299, DGAT2, INPP5D, TM2D1, DRD2, SPOCK2, WDFY4, C2orf80, OR2AJ1, OR2D2, CRHR1, HPCAL4, NECAB3, CPLX2, PTPRN, TNNT1, STX4, FOXD4L5, RBM20, AFAP1L2, SFRP4, TMEM132D, SPAG1, GP5, ODF1, NRSN2, CD37, SKAP1, PTPN6, TNFRSF10C, PDGFB, CHGA, ADORA3, ARPP19, LY86, LYZL4, CACNA1F, TMEM70, GRIK4, UQCC1, ITGAL, ADCY2, IGSF1, PRRT3, CYB561, MYLK4, PKD2L1, CNTN6, CEBPE, DUSP6, LILRB4, LHFPL3, TCTA, NTNG1, EPSTI1, HOMER2, PAQR5, RNF222, CBX6, ATP6V1G2, PRAMEF12, GABBR1, OBP2A, CGREF1, CRYBA4, CREB3L1, FAM131A, SSTR4, CCDC136, SLC27A2, STPG1, PPP4R4, CFAP57, FMNL1, JPH3, UCN, UNC13C, P2RX4, BEX2, ABTB3, ANKRD34A, HK3, TRPM2, IL13RA2, LANCL3, KCNIP4, SLC5A5, CKMT1A, COPS7A, DHRS9, HEXIM1, PITPNM3, ADCY10, FCRLA, ALPK2, ANKS4B, OXGR1, PIP5K1B, BAG2, ABHD12B, POP4, CASQ2, DEF6, LOXHD1, DAW1, TOM1L1, SERPINA11, WNT16, IL34, ENSA, KCNK12, SERPINF1, SNX3, CARD18, SQSTM1, CHRM1, TBC1D8, CTSL, BRDT, SERPINB2, EGR2, GFRA4, KCNF1, DDN, FNDC9, TCEAL1, NMRK1, MMD, PER1, SYNPR, HLA-A, RASAL1, PINK1, CRACDL, EDN3, LGMN, ZDHHC8, C1QTNF7, HSD11B2, LRRN4, ABCG2, TEKT5, ABCC9, LGALS14, CX3CL1, GDPD4, KRT6B, OLFM1, MIP, INKA2, NMUR1, CEP170B, SNX31, SYNDIG1L, NLRP10, VSTM2A, TXNDC2, PDCD6, ATF7IP2, CLDN16, INPP4B, RRAD, CLIC2, BEND6, TIE1, SMIM11, PPARG, SMPDL3B, HERPUD1, RAB36, COBLL1, CCDC170, CDH9, KCNMB4, TJP3, CFAP251, UTS2B, RAB17, OR2W3, SAXO5, PDE2A, CCDC185, TNFSF10, QPCT, SLC35G2, HRH2, CRTAC1, CSF2RA, LSR, CMPK2, DLGAP3, CALM2, STX1A, LAT2, BLNK, SDR16C5, FAM216B, SLC10A4, TRIM77, COX7B2, GNG3, CFAP73, ADGRF5, TRPM8, RHEBL1, IQSEC2, CMTM2, ENTPD6, BEX1, PLAAT5, CD200R1L, OSTN, TCEAL6, ST3GAL6, ANKRD55, ALOX5AP, SERTM1, PRKCD, CD6, INF2, NPTX2, PDYN, PTGDR2, SMIM21, SELPLG, SLC6A1, ARC, SLC45A2, RASL10B, ANKRD7, NRSN1, SAG, EFCC1, PLAU, LY75, BRINP2, SLC22A3, JAML, MAP3K19, MC4R, HNMT, ICAM5, PITPNM2, ATP6V1H, SPNS3, IQCJ, SYP, IQCH, CACNA1S, VAX1, CCN2, SHANK1, KAZALD1

Column: Supplemental_Material3.xlsx-Module_genes-red
Genes (646): SYK, CXorf38, CHUK, PKD2, RSRC2, DBT, HNRNPUL2, NPAT, RCOR1, PRMT9, TAS2R1, TOPORS, ING3, RNF121, MED8, VPS33A, UNC13B, RRP36, HELT, NUP153, ZNF594, RRAGD, APMAP, ZNF2, ARID4B, UBAP1, KLHL6, PCYT1A, ALG13, LARP1B, AIFM1, XRN1, CPSF6, TBL1XR1, KIAA0586, ZNF706, RBM23, NBR1, PSMD2, RASA2, GOT2, DYNLT2, PURG, CLDN6, TRMT13, EIF3A, BTAF1, PARS2, HUS1, ZNF81, FOXN2, METTL8, LMAN1, OTUD1, NADK2, FBXL4, DIP2B, CEP85L, FAM161A, WDR35, SLC9C1, ENTPD7, ZSCAN32, TRPM7, ZDHHC9, ADAM10, SIGLEC9, H2BC5, FREM1, SLX4IP, URB2, ZKSCAN8, GDAP2, MDM2, MPZL3, C6orf132, KBTBD2, ANKRD13A, ZKSCAN4, METTL2A, AQR, MYCL, RSBN1, PRPF39, ORC2, PCM1, TXLNG, ADAT2, COL13A1, TFB1M, MCCC1, IER5, STK38, PTPRZ1, THRAP3, FAM124B, SPCS3, PEX11A, GOSR1, MYOZ2, NLGN1, DDB1, ELOVL5, N4BP1, HELB, PEX12, F2R, KLHL28, ADAMTS3, SCO1, SNX18, LAMC1, CCDC171, N4BP2, WASHC4, GORASP2, ARMC2, CCDC177, FAAH2, PPP4R1, IGFBPL1, PWWP2A, NUP58, GCSAML, GXYLT1, MIB1, RPS6KB1, PSMD5, ZNF77, TIGD6, ZNF813, ZNF383, PSMD11, VPS37B, DCAF10, OGA, RAD23B, TMEM135, VPS52, PYGO1, RHOBTB3, RIPK1, ZNF660, OR3A1, ZNF256, CNOT6L, CDK5RAP1, PARG, WASHC2C, FBH1, CBLN1, MXI1, BMP3, HES2, RNF122, ATP11B, TMPRSS11F, TP53INP1, NRIP1, RESF1, BRAP, SECISBP2, CITED2, KLHL24, JADE3, KASH5, AIRIM, ASAH2B, SENP6, KCTD20, ZNF443, ZNF530, HERPUD2, ZFP62, KCTD3, KCTD18, ENOX2, RPGRIP1L, PIGS, STAMBP, SEC23IP, STX2, MTRF1, EIF2AK3, KDR, ZNF12, ZNF780B, DCLRE1B, C1orf74, C8orf33, F2RL1, SPMAP1, CTCF, ZNF800, PEX13, RELN, RBM26, BRWD3, PNN, RSF1, PGAP1, RB1, PIWIL2, ETV1, MTF2, RPP14, ZNF709, NR2C1, THSD7A, CCDC88A, ZNF564, CCDC141, CCDC77, KIF5B, NUBPL, PDS5A, RAI14, SLAIN1, STK32A, PSME4, SDC1, BTNL2, TIMM8A, GPHRA, UGT3A1, RNF34, EYS, SLC10A7, WDPCP, SPMIP4, SF3B3, CUL4A, KTN1, BCDIN3D, RBAK, CSTF2, SUMF2, MAP2K5, TRIM24, RPE, CFAP92, IFT70A, PDSS2, MEX3C, FKBP4, CDH2, ODAD4, PYGB, WBP11, GTF3C4, MANBA, ABHD5, ZNF284, TMEM163, MKRN2, CNKSR3, CTCFL, MAP3K4, TAX1BP3, NHLRC3, TLCD5, ZNF57, GALNT2, CFAP43, MCM9, PDHA1, CHD9, SLCO5A1, SEC23B, THUMPD1, NMNAT3, CEP162, UTP14C, FERMT2, ETNK1, THAP6, DNAAF10, MAGED4B, CEP97, MFSD11, SLC19A2, CDO1, UBXN7, ZNF655, TMED10, IL10RB, SRP9, POLR3D, FTSJ3, ATP11C, RCBTB1, TES, HMGCR, VWA8, CHKA, GRPEL2, SPIDR, TENT2, DYNC2H1, ZNF160, BCL2L13, CYP3A5, PAX8, GPATCH3, SMARCD1, FGD6, PIGW, RCOR3, MRPS30, EDN2, TOP1, SLC26A2, TCEANC, FAM149B1, RSBN1L, GNG4, CCSER1, TLK2, ITIH2, SLC30A7, BBS4, METTL2B, AMFR, SLC25A25, ARFGAP2, MUCL3, SURF4, ZSCAN31, ZNF347, UBQLNL, RICTOR, FER, CD46, ZFAND4, RGPD6, PRP4K, SLC25A53, IFNAR1, ALPK1, DDX6, LSG1, SPAG9, UBXN4, ABCF2, IWS1, TUT4, BTBD8, ZZZ3, ST8SIA1, AMACR, USP38, THAP10, UPF2, ZNF713, CCDC125, FZD3, EFHC1, PCMTD2, HP1BP3, MMP21, RIF1, THOC1, KDM4C, FAM76A, TMF1, ACBD5, UEVLD, EGLN3, VANGL1, MAN2B1, CREB1, ZC3H8, AP4E1, TTC39C, FNDC3A, GOLM1, BCL2, ZNF146, EIF2AK1, TMEM168, NCBP3, ZNF264, NRK, TRIM26, CHST10, CCDC174, USP4, MALT1, ALG10, ZNF44, STAC, AHCTF1, CD93, SP6, ZNF823, MXD1, ANKRD26, ATAD2B, CDH7, TVP23B, PTGFR, DDX19B, ANTXR2, RPS6KA6, AEBP2, PLXDC2, WASHC5, NXPE2, GTF2H3, SYS1, STARD7, GLE1, NUP50, CLCC1, RAD50, RLIM, EDA2R, ZBTB2, GANC, LRRFIP1, AFAP1L1, TFG, CERK, UBE2R2, COX15, ADPGK, SOS2, KIF27, ABHD18, LHFPL2, CLTRN, WDR45B, DPY19L3, TBC1D31, SLC20A1, DOCK7, DDX46, ZC3H14, C11orf71, PCBP2, MSANTD2, GTF2H2C, UVRAG, KDM5A, UPF3B, CRCP, RPRD1B, VMA21, CHRDL1, ARMH3, ZNF449, HIF1AN, BPNT1, SIKE1, RNF145, RBM43, SFPQ, CLPX, ZNF208, FBXO48, HDAC8, CANX, ATG14, CYP2U1, R3HCC1L, SMAD2, RASEF, MRRF, IFNAR2, KLHL12, EXD2, SRSF11, ZNF451, PCID2, TRIM61, SOCS4, NSUN6, CLK4, SQLE, ZFYVE16, SPTY2D1, ARMC9, MIMS1, ZNF528, MYO1H, TXNIP, RO60, RIMOC1, METTL13, SLC30A6, ZNF573, EIF4EBP2, CHSY1, HOOK3, ZMYM1, WAPL, TMEM106B, ZNF544, C9orf40, PABIR1, SMURF2, ALG10B, MTMR8, MFSD8, ZNF792, DENND1B, ZNF326, CCDC38, ARL5B, PIGM, SLC16A12, EIF2AK2, BMPR1A, RHNO1, RPS6KA5, SCML2, HMGXB4, BOP1, XIAP, ZNF75D, ZNF226, GNL1, H4C16, SLC25A38, WDR33, POGLUT1, FAF2, HSPBAP1, TOX4, HMGCS1, KRIT1, TMEM263, GID4, PPP1R15B, SEC22C, PHF3, GTF2H2, FRS2, CDV3, IRX1, SHISA2, MTERF4, BMS1, RNF41, ZNF280C, TSEN2, DIRAS3, ZNF229, THOC2, RCAN3, PRL, PLEKHA8, GTF2I, POLI, BCL2L1, CCNT2, ZNG1F, RBM27, RAPGEF6, DEPDC7, PGBD3, PIP5K1A, MIOX, TTC4, SEC24D, ZNF117, ZNF518A, ZNF507, KDSR, UTP20, BROX, HNRNPA0, CDC42SE1, PANK1, SPEF2, MARS2, ZNF441, TTLL2, BLMH, TRIM32, NUP160, APAF1, EWSR1, LYPD3, EIF4EBP1, TDRKH, HEPACAM2, KLHL41, BRWD1, PLEKHA5, KLRG1, ZNF177, SLF2, PARN, POU4F1, PHAX, CYP51A1, RLF, TTI2, SAP30L, TAF1L, TBX22, DCUN1D2, ANKRD31, ANAPC7, EI24, UTP23, ZNF473, ATIC, ST3GAL4, DCP2, ZNF43, FOCAD, CNEP1R1, NHLH2, ZNF433, RIGI, HDLBP, ZNF615, CCNT1, TUBB1, HARBI1, TGFBR1, HIF1A, FAM209A, NSUN2, ZNF586, COX18, GCNT1, FCHSD2, RALGPS2, NUFIP1, IKZF5, PIAS1, CKAP4, SKIL, CD226, VPS26C, CNOT6, ZBTB26, CWC25, SFMBT1, C5orf15, AATF, OFD1, FUT8

Column: Supplemental_Material3.xlsx-Module_genes-black
Genes (652): KCNE4, APOH, ZNF479, STRA6, MMRN1, ALKAL2, GLI1, FRZB, OR7D4, RASSF6, GPRC6A, CD163, CMTM7, ETS1, OR9K2, TAL1, ADAP2, ESM1, MEIG1, RAB25, PLEKHG6, F11, MMP23B, SHOX2, S100A11, EDNRA, FOXA1, HIC1, ALDH1A3, PGCKA1, MME, ARHGEF35, NAALADL1, CFH, COL12A1, NCMAP, NRTN, TMPRSS6, DLK1, LYL1, TMEM51, PCDH18, CALML4, OR6Y1, PRR21, ADGRL4, CLDN4, GFRA3, EHF, MARVELD3, DSE, GNRH1, ALX4, RAMP2, KLK8, PTCRA, MS4A4A, PHLDB2, HBZ, GIMAP7, GDF15, TASL, SLFN14, SMR3B, EHD4, COL9A2, APCDD1L, TPM1, DBX1, SMAD6, AADACL2, KCNK5, UGT3A2, TULP1, DKK2, HS3ST3A1, CTSE, FMOD, GYPE, ARHGDIB, GFI1B, PAPSS2, LRRC8E, MEST, CFHR3, LAMA2, APOBEC3B, PITX1, LGALS7B, CLEC1A, HOXD9, ITGA4, CDK15, CHST9, PRND, GLT8D2, CCN6, OR2B11, EXOC3L2, TMEM37, DPPA4, NEXN, GLYAT, EYA4, TMEM270, COL11A1, TMEM154, FOXA3, IFNA16, CD40LG, TACSTD2, RARG, ALAS2, OR52I1, LYPD2, TP63, SCNN1B, MS4A3, NR2F2, SCIN, SAMD3, COPZ2, P2RX1, ARHGAP28, RDH10, IGFBP4, SLC44A4, L1TD1, TMEM204, BTK, ALX1, TIMD4, PLA2R1, HAS2, CNMD, OR10A6, GBX2, PTH, LACTB2, C7, CAVIN2, SCARA5, CRABP1, NTS, C10orf53, AGR2, RCN3, C1QTNF5, MPZ, SLITRK6, ICAM4, HAAO, ACVRL1, MOCOS, LOX, SLC16A4, SHC1, TRIM6-TRIM34, S100A4, EMILIN1, TNN, ETFB, PPIC, KLF5, MATN1, TRIM50, ADI1, TBX18, ACAN, OIT3, GYPB, SIX6, ZNF474, LTBR, APOBEC3C, CARTPT, MAP1LC3C, CAVIN1, DRD4, CDC50B, PRR15L, LHFPL6, HCAR1, PRSS22, KCNJ13, COL8A2, GPC3, SLC38A5, VGLL2, OLFML1, MCOLN2, GPHA2, TREML2, GAS2, PDE5A, PCTP, CLDN7, FGF7, ELF5, DHRS4, TMPRSS9, OR5H15, TEX36, LMO2, GNG11, ATP8B4, ACP5, TWIST1, PDGFRL, HAPLN1, HOXC5, SLC22A16, F13A1, CYSLTR1, OR7E24, CYP1B1, GIMAP4, UBL4B, TGFBI, DAB2, TNFAIP8, SELP, NTRK1, FERMT3, GATA1, COL11A2, PEX2, ESRP2, EVA1B, EMP1, HBM, TAS2R38, ATP6V1B1, FCGRT, SLC25A21, ALX3, EPYC, FOXC1, SMCO3, OR1I1, ST6GALNAC2, BMP4, CTSK, PIWIL1, EMP3, NFE2, PSG9, LMCD1, PRRX1, DHH, C1QTNF2, PIH1D2, FGFBP2, SNAI1, MSX1, EGF, HLX, OLAH, PF4, SPP2, UGT2A1, HMOX1, CD248, ENKUR, OTOP3, ITM2A, RIPK4, ELF3, BNC2, PRSS8, GIMAP1, AP1M2, PTGDR, STEAP4, COL9A1, MRC1, TMEM132C, LRRIQ3, BMP6, OR5J2, TCN2, REG3G, ITIH6, SIT1, OR51L1, ITGA8, PRDM6, BPI, SIX1, COL1A2, MMP2, ENPP1, RUNX1, POSTN, COLEC12, ANGPTL7, ELL3, SCNN1A, OSR2, CRISPLD1, CYTL1, KERA, TRIM10, DNAI3, ADAM7, TMEM117, ANGPTL1, SLC5A10, GKN2, INSC, AGR3, ARHGAP29, ZNF280A, RASSF9, OR14A16, VPREB1, DDR2, EMCN, CD34, ADA, GATA5, EGFLAM, TGFBR2, ARMC3, PAX9, CASP8, COL6A2, MATN3, MYL10, MARVELD2, GATA3, ACTL9, RD3, C1QTNF3, MYL12A, CD58, EMILIN2, OR51E1, SLC4A1, CLIC6, PRSS23, OR52N5, CXCL12, GJA4, TSPAN12, ERG, SRPX2, FST, FGF20, DNAI2, ENTPD1, PGM5, GSX2, HHEX, PGLYRP4, ART4, CAVIN3, USP26, ANGPT1, SLFN12, ITGA10, HBG2, ADAD1, FAP, MTHFS, PLAT, TSPO2, CFI, F10, TFF3, HOXA4, LEPR, CNGA2, RAB13, HSD17B2, CCL13, ID3, PHOSPHO1, LUM, MATN4, OSR1, FMO1, RBPJL, RBMS3, CBY2, FOXS1, OR2A5, AKR1B10, CYBA, TREML1, RHCE, NCCRP1, SLA2, C7orf57, SPARC, ISLR, SFTA2, OR2A14, NTF4, UCMA, PLBD1, ODAM, ASB9, MIA, VMO1, WNK4, FZD10, ANO4, OTOP1, GHR, MAB21L1, TMEM88, ROPN1B, FLVCR2, FSTL1, MECOM, SPAM1, CCDC80, C2orf76, ELK3, ITGBL1, PRRX2, PAX3, APLNR, CNN2, SNAP23, CYP26C1, ALDH1A2, RETN, CD28, LOXL2, TMPRSS4, GPBAR1, DCN, DEUP1, OLFML3, OGN, PLVAP, ALOX15, RAB34, BARHL2, COL21A1, KDELR3, FOXC2, OR51F2, FEZF1, POTEI, SLC7A7, OR4C12, FAM43A, GJB7, RBM47, OR10K1, COL2A1, FOXL1, TFAP2B, RHOD, H2AJ, PYGL, ILDR1, BARX1, EVA1A, NPR1, SLC35D3, ARG1, CMC4, OTX2, QPRT, NAT1, HOXB8, ANXA2, ASIP, HOXB2, ARSI, GJD2, VAV3, ASPN, GIMAP8, KANK4, RGS18, EGFL6, CFAP77, OR52A1, SLC25A37, FLI1, CFAP45, AVP, SLC6A14, IL12A, SRPX, ADGRG4, TMEM119, EPB42, SLC50A1, HEMGN, FBN1, FOXO1, SLC40A1, OR5A1, OR51I1, EBF1, PCOLCE, TBX15, SIX2, CPA1, RAB32, RHAG, AGTR2, FOXD2, CD109, RHD, NKD1, SACK1E, AQP3, TRIM6, AKAP4, AHSP, COL14A1, TTC29, CDH19, SPTLC3, DOK2, OR6K3, TNFRSF17, TUBAL3, GLYATL3, TFAP2E, IFIT1B, NMI, FOXA2, ZPBP, F2RL2, CRABP2, ZG16B, ECRG4, EGFL8, PCOLCE2, CALHM4, PLEKHA4, OR5K4, GJC3, COL3A1, IMMP1L, CTSG, MACC1, PMEL, GJA5, PTGER2, TRPV4, HAPLN3, KLRF1, FAM89A, RAC2, CA1, H1-8, KLF1, TRIM34, ESRP1, SLC15A3, CD36, C11orf21, SAMD11, CTHRC1, FOXD3, TMEM100, PLEK, P4HA3, NCF2, EYA1, C12orf56, SULT1E1, LPAR6, SLC6A4, ABCA13, TMEM45A, DDC, SLC22A6, PPP1R3B, CPED1, HBA1, PGF, GPX6, CCN4, GPX8, LILRB5, ABI3, LYVE1, ARL4A, SPTA1, SOCS1, EPO, ITLN2, CDC42EP5, ARSJ, OLIG3, OR8G1, GRHL2, RHEX, ARSL, CIBAR2, C11orf52, GSC, ZIC4, GALNT5, MEOX2, BANK1, MGP, ZFP42, MUC7, PLEK2, BMP5, MSX2, ANXA1, MISP, IGFBP3, KLF14, FABP4, CALHM5, PROS1, COL5A2, RAB20, SLC26A7, SPESP1, KRT25, IL40, OR8B8, LYZ, FIBIN, CFAP206, OR51V1, GABRR1, METTL24, GIMAP6, HBA2, BPIFB4, MAP3K8, OR4B1, S100A10, MPZL2, CTSC, STING1, TENT5C, LAMA4, TM4SF18, MYL4, DNAH3, OMD, BST1, CIB3, CLDN3, CORIN, LRRC17

Column: Supplemental_Material3.xlsx-Module_genes-pink
Genes (474): RANBP3, MOGS, PROM1, ANKRD18A, ARMC12, SP9, MYO1G, TMEM43, KLHL40, PPRC1, MVK, B4GALT7, LYSMD4, C19orf73, STXBP2, F2, SLC22A23, RNF40, PBX4, MTG2, DRAXIN, GTPBP1, AHSG, TSPAN9, RSAD1, HEXD, UBQLN4, NAGLU, C19orf12, DISP1, SIAH2, ATF6B, DCAF12L2, CACNA1H, ZNF319, PRM3, LRRIQ4, IL20RB, PACS2, ROBO4, CENPB, ZBTB8B, PLGLB2, GAL3ST4, AMIGO3, TBX6, TSC2, ADGRD1, OR2AT4, PLAC1, H2AB1, ZNF425, KYAT1, ZNF608, DDX31, PRX, GOLGA8B, DHRS4L2, DLX5, DLX1, RABL2A, SPRY1, CYTH1, PPOX, STK25, ZNF764, PRR12, WIZ, KLHL33, ELOVL2, DVL3, TMEM190, MEN1, ZNF513, ARMC7, SH2D7, TEPSIN, CSTPP1, DUS2, DPPA5, ADGRG3, CBFA2T3, ZC3H3, SH2B2, ZSWIM8, PSMG4, ZBTB12, DCST1, C2orf81, ZBED3, CADM4, ZNF282, CABLES2, SLC18A1, MYO1C, S1PR2, PLG, HES7, POLR2J3, SMOC1, RHOBTB1, TRIM71, MICALL1, CACNG4, ZNF296, PELP1, RBM10, TTC36, PRR14, ACTRT1, FAM186B, ZNF446, GRM6, PKHD1L1, SLC16A5, SUGP2, RIPPLY3, OSBPL5, NTN3, SPATC1L, IL11, OR52E4, DNAH10, ATOSB, OBSCN, SAMD10, STRADA, SLC16A13, GTPBP2, RADIL, MAFA, ZNF362, NCKAP5L, QRICH2, SHARPIN, NXF1, TOP1MT, SDR9C7, CACTIN, ZFYVE19, CYB5R3, ENTPD8, TTLL5, TTLL3, ANKRD16, CCDC142, CARM1, ARMC5, KIF26B, FHL1, TMEM82, KRTCAP3, SLC22A5, SDK2, SAFB2, WDR55, MED18, PSD2, DCAF15, FSD1, HEPHL1, GRK4, MICAL1, EIF2B5, SF1, FUT6, ZNF500, GSS, NFKBIA, CCAR2, CIZ1, MIIP, GPR173, PHRF1, NOL4L, EHMT2, PRR27, IMPG2, RALGDS, FAM90A1, NR5A1, UNC5D, QRFP, THBS1, RAB3IL1, EGLN2, H2BW2, CFAP100, STAG3, ZBTB17, SLX4, SWSAP1, C15orf40, MED26, NINL, ODAD1, LASP1, AXIN2, ZNF574, CD276, NUP62, TARS2, LPAR2, MAU2, FUT3, GDF3, SLC25A29, AXIN1, DPH2, ERCC3, DLL4, ZNF384, MAT2A, LHX4, CCDC120, AURKC, SLC15A4, ARTN, TCF25, RPA4, NPRL3, FBN3, ZFPM1, ZBTB45, ABCD1, HUS1B, MBD3, FASN, USP21, ZNF263, MOB3A, TELO2, TMEM150A, FBXW10B, NR1I2, ACKR5, WDR86, VAV2, TAS2R4, ZSWIM4, MAP2K3, C11orf16, ARVCF, CARMIL3, STK11, DHX34, MAST2, PCNX3, TRIM52, PARP16, CYP3A4, ZC3H11D, USF2, TBATA, CDC42BPG, ERICH1, TRIOBP, UCP3, MYO19, KCNG1, SLC9A4, CXXC4, ARHGEF10L, AUP1, AGAP4, ZNF747, TMEM138, ELMOD3, CPTP, KCNQ1, BICRA, LSM14B, CERS4, ATP13A1, HIP1R, RASA4B, SLC10A3, RAP2B, DAPK1, ACMSD, KCNV2, ANKRD13B, HDAC6, GMPPB, LMNTD2, LTB4R, RIMBP3B, GTF2IRD2, AKAP8, ST3GAL3, TAF1C, VHL, ZNF74, WNT3, SLC22A7, NRP1, MRAP, GPR27, MAGEA3, MORN3, MYOZ3, OC90, PLXNA3, TCTN2, CDK5R1, DHRS1, ZNF696, VPS33B, ZNF786, NECTIN2, SUGP1, TPRA1, SLC43A3, FBXO46, CDH4, CYBC1, VASH1, RBP5, TEX261, AHDC1, DNER, FSCN2, PPIL2, WDR73, ZNF205, MXD4, IQCN, VN1R2, ITPKC, CCL27, WNT11, MAPK7, LEAP2, MAEA, MPIG6B, IGDCC3, CFP, SFSWAP, IBA57, PCBP4, SLC22A12, TOMM40, PCDHB5, DDX41, TXNDC8, TMUB1, C2, RBM15B, AP4B1, ZNF777, MLYCD, HPS4, TMEM94, TEX47, POPDC2, PNPLA3, IFNGR2, CLEC18B, OR13A1, TSSK6, ZNF785, LHX3, FRMD4A, PLA2G10, CHRNA10, PCIF1, SLC5A6, LSS, C22orf23, CBX4, DHX37, HCN3, KRT40, NADSYN1, ASCC2, CNR1, MTA1, ACP4, KLF6, YTHDF1, FOXP1, RNF39, FRAT1, ANPEP, GOLGA7B, CHERP, SLC16A2, ARFRP1, ARHGAP17, TOP3B, TNC, TVP23A, ABHD16A, RFX1, RASSF2, OPTC, OR4F15, HGH1, C2orf66, ZC2HC1B, COL6A1, DHDDS, ZNF653, SLC39A5, EPCIP, ZSCAN4, CPNE2, PLXNC1, NUDT19, HTRA3, TAS1R3, MTHFSD, EZHIP, TRIM62, TOR4A, GET4, SKOR1, RELA, MED9, SRMS, SEMA4B, CILP, EPHB2, KRTAP5-7, TMUB2, POLR3E, CLCF1, HIC2, ZSCAN22, PLEKHG7, GPSM1, ANO8, GLIS3, INSIG1, WDR6, RABGGTA, NKX2-1, PIAS4, FBXW10, SLCO2A1, SH2D4B, PEX6, CLEC18C, SLC18A3, CFAP157, USP19, SLC25A47, LRP8, F8A1, ASPRV1, AKAP8L, TSGA13, XAB2, KLHL25, GIPC3, MORN4, ZNF783, THRA, AQP8, FZR1, IFT140, PTP4A3, FAM222B, ZNF746, SMTNL1, RBMXL3, PTDSS2, DTX4, SLC34A2, FAM50A, PIK3R6, BIK, AGBL2, THAP8

Column: Supplemental_Material3.xlsx-Module_genes-magenta
Genes (533): PARP12, CYP4V2, TRIM47, FOLR1, SOX18, GPRC5C, RUNX3, TNFSF12, OAF, BHMT2, CGNL1, PLSCR4, FMO4, GJA1, WFDC1, RRBP1, TRPV5, USHBP1, PLTP, FBXW4, PDZK1IP1, CHDH, MTSS2, UBA7, FAM167A, NKX2-2, ALDH2, TNS2, SLC18B1, PRR22, STOM, MGST1, NPIPB15, HHATL, CHI3L1, NKX6-1, HOGA1, SQOR, RAMP1, IL15RA, BCAM, MFGE8, SYTL1, ATP1A2, RLBP1, SLCO4A1, OPLAH, RHBDF1, GPR143, SLC25A18, CCL19, P2RY2, RILP, A2ML1, CEACAM8, ZMYND12, PHKG1, GATA2, PRELP, RIDA, FCN3, IL18BP, REM1, FLT3LG, GATM, PGGHG, TBX2, MAP3K11, UBTD1, PDLIM5, ABHD1, LHPP, CASTOR1, NLRC5, AIFM3, RAB31, PTPRCAP, CAMP, PLCD4, FMO2, NACC2, CLEC4F, LRAT, PKD1L1, FAH, CXCL5, SCARA3, ACBD7, SYTL4, KLRC4, NKX3-1, CD38, CFB, HFE, CPT1A, CYSLTR2, ARID5A, ANKRD40, TIMP3, SLC7A10, GRIN2C, HSD17B14, PLA1A, CHST7, FAM107A, PLA2G2C, IL17RC, ARHGAP22, GPT, FOXO4, ANGPTL4, FOXF1, AKR1C3, MLC1, ACSBG1, SLC27A1, RGCC, RASL12, LHFPL1, LCAT, ZCCHC24, ABCC11, CRACR2B, ACOT6, TMEM176B, SFTPC, ERAP2, GLUL, MT-CYB, TNFSF13, TMCO4, VSIR, MCC, ECHDC2, HEPN1, TP53INP2, GSDMD, PTH1R, SRARP, LCN12, LCNL1, SLC16A11, DNAAF1, DRC11, ACOT11, TMEM176A, HEPH, NT5E, TMT1A, SDC4, ANKK1, TCIRG1, DAAM2, PYGM, BBOX1, TGFBR3, FGF1, SOD3, OLIG2, NOTUM, SLC39A12, TCFL5, FAM151A, GPR17, AKR7A3, HIPK2, CYP4B1, TTPA, KANK3, PGLYRP1, TNS3, PACSIN3, LGR6, PGR, PCDH15, IRAG1, CYBRD1, ITGB4, PBXIP1, FGR, CLU, TMPRSS3, SLC52A3, GPR4, ACACB, CXCL16, S100A16, C16orf89, PIPOX, COL20A1, HLA-E, DIO2, NDRG2, CYP2J2, AQP6, ABCC6, SLC15A2, NXNL1, SLC14A1, ARHGAP31, ARSF, IFI27, MMD2, GSTM5, B3GNT7, MUC5B, HPSE2, SLC2A4, CLDN10, ADRA2B, SSPN, PPP1R13L, CYP11A1, PAAF1, NAPSA, ARHGAP24, SLC12A4, APOE, PPP1R3C, CALML6, ALDH6A1, HYAL1, ZNF385A, SELENBP1, CDKN2B, MAOA, TAP1, TRAF3IP2, ADD3, S100A1, CKMT2, MYBPHL, IDNK, AHCYL2, RERG, ALDH1A1, CD302, TTLL6, TNNT2, SLC7A11, FBLN2, WIF1, CTRC, CCDC190, OSGIN1, CCDC9B, FAM186A, ACOX2, GADD45B, COXFA4L2, MRO, ABHD14B, MT-CO2, PAIP2B, MINDY4, MICA, OTC, HLA-B, FAS, TBX3, ATP13A4, LRP4, EDNRB, SLC6A12, TNFRSF13B, PLIN4, SLC4A11, CYP2A7, AHCYL1, FXYD1, CRISPLD2, ZMYND15, KLF2, CST3, ETFDH, MAGEA12, GGTA1, CARMIL1, HEPACAM, EVA1C, ALAD, FGFR3, DPEP3, SLC7A2, NTSR2, GPR171, SH3BGR, BAMBI, SLC49A3, SLC4A4, SPOCD1, POU2AF1, NOTCH4, ORAI3, MAP3K6, DDIT4L, DSG1, TMC1, LIMS2, IL20RA, ITGB5, GPC5, ATP13A5, SP100, SLC5A4, ZC3H12A, PLA2G5, GJB6, PPP1R3G, ABO, EFEMP1, SPARCL1, TRIM41, CATIP, NEU4, ETNPPL, FES, GNA14, NFATC1, ENTPD2, RHPN2, GRAMD2B, ID1, PON2, PAQR6, ZNF469, LRP10, SOX17, IL6, RASSF4, PRF1, ANKRD18B, TREX1, ZDHHC1, PRICKLE3, ADCY4, RGR, MBP, KLF15, CPA2, XAF1, PLEKHB1, KIF1C, RGS20, ALDOC, APOL3, ANKRD35, TMEM217, CTSH, RAPGEF3, CCN5, LTF, OLIG1, NHERF1, COL17A1, TLCD1, AHNAK, PAPLN, PARP10, NWD1, ASB4, P2RY14, LPAR3, SLC44A3, ASRGL1, AGT, CSAG1, APOLD1, CALCOCO2, CYP4F11, APOL1, PON1, CIMAP1C, MSLN, KAT2B, HLA-F, ITPKB, TINAGL1, SNTB1, RIPOR3, ADHFE1, GPR137B, ALDH3B1, SPDYC, SLCO1C1, LMOD1, NEK5, ATP1B2, CCDC88B, F3, PMP2, IGFN1, EPHX1, KCNJ16, MOBP, SASH1, CHAD, MAP4, SPACA6, ISG20, TAPBPL, TCEAL3, A4GALT, PLA2G4C, IFITM2, RANBP3L, GGT1, THBS4, KANK1, SLC25A33, HIGD1B, ADAMTS1, HADHB, PIEZO1, SMOX, MOGAT1, EIF4EBP3, PRODH, COX4I2, TPP1, CD44, HLA-G, TNFRSF6B, F5, SLC1A2, ROBO3, ITGA7, BCAN, AQP1, GLUD2, FMO5, CSRP1, CEBPD, GGT5, PLEKHF1, KCNJ10, GMPR, TSC22D4, MMP28, ADGRB1, FNDC7, SFXN5, SOX13, SLC13A5, ROM1, TAS1R1, SLC1A3, MYBPC1, TTC16, NLRX1, DDO, KCNG4, HTRA1, S100B, IL17RB, AXL, APCDD1, RUFY4, PAMR1, MYO7B, COL5A3, ACSS3, ITPR2, GPR37L1, ALDH4A1, RENBP, SYPL2, GBP3, BCAS1, ACSS1, GFAP, RGL3, RBPMS, ACSM5, SDC2, IL33R, C1QTNF1, MICALL2, AQP4, FMO3, CXCL14, C1QL2, TMBIM1, PRB2, ADH1B, PLEKHO2, DOCK6, SGMS2, NFKBIB, OXTR, HMX1, RGN, CABLES1, RYR1, VAX2, MYOM1, TLR4, TPCN1, ADORA2B, PHYHD1, RIN3, ARRDC2, PLIN1, GLUD1, SAMD9L, LYN, NQO1, RNF43, DIPK1C, TPD52L1, MT-ATP8, TRIM56, ITM2C, LGALS9, ALDH1L1, DBX2, OR10A5, ACADS, LONRF3, SPX, MERTK, PAQR8, CLIC3, HSD17B6, OTOS, ENTREP1, UPK3B, PIR, HAP1, CSF3, EPAS1, C2orf72, SNTA1

Column: Supplemental_Material3.xlsx-Module_genes-purple
Genes (487): LRIG1, RAVER1, SKIDA1, USP6, TNNT3, STC1, RFX4, LIMD1, TLN1, CENPF, ADGRV1, ADAMTS5, KCTD19, ZNF687, ARAF, ABTB2, MYORG, LMO1, CCDC150, FNDC3B, SALL3, CDIN1, SAPCD1, AEBP1, FRMD5, ARX, SAXO4, SLC2A1, PABPC1L, CRHR2, ZNF536, PHF8, NUAK2, HASPIN, MYH6, CEP152, CNTFR, ZNF750, CHD7, IZUMO2, ABCC2, RECQL4, ZNF729, COL22A1, FIGNL2, RGS16, SORBS3, MOV10, TMEM187, ZC3H12C, LMNA, FAM53B, PFKFB3, ZNF676, RCOR2, NT5DC4, DPF2, NDE1, ARID3A, PABIR3, DENND11, UNC5CL, AGO1, BBX, PRDM12, NUP43, INTU, ARAP3, CDK6, HES5, COL4A5, PHLPP1, NEK6, MBD6, ALOX12, EVC2, CCDC18, GABPB2, PLD2, ELAVL1, ATG4D, LTBP4, POFUT4, DENND2B, MEF2B, MPDZ, ARNT, CTAG2, CYP4F2, SPATA13, FANCA, ZNF395, PF4V1, TNFRSF12A, CA5B, NKAIN3, JUN, ZNF732, PHF19, IGF2BP2, FLNB, CCDC175, DNAAF5, ZIC2, BOC, NOTCH3, SIPA1, ZNRF3, PPARA, FIGN, METTL25B, TEAD1, SLC12A7, GPC1, CUBN, CDON, NHS, XRCC3, STON1-GTF2A1L, ASXL2, CTF1, SMAD9, IQGAP2, CAD, ANKFN1, NPAS3, STON1, NPHP3, SPEM1, TUBGCP3, ARSG, E2F2, ZFHX4, SLC2A14, PLCD1, MSH5, ARHGAP11B, PREX1, CRB2, MCL1, OXER1, C1RL, VEGFA, MPPED2, KMT5A, DCDC1, HSPG2, FITM1, SERPINE1, RREB1, TCF7L1, STAT5B, CYP2W1, PRKD1, KCNT2, XKR6, POLQ, EQTN, DUSP16, PHIP, SHROOM3, PXN, TET1, HGF, TRIM63, SPAG5, RNF217, KCNAB3, NFATC4, TP53, ZNF438, NCAPD3, APOBEC3H, TFAP2C, KIAA1958, CCHCR1, LDLRAD3, SLC16A6, ETV4, SLCO4C1, OR10Q1, SNX33, PLA2G3, VWA5B1, PHLDA1, FBXO32, PATJ, CECR2, H1-0, PLCB3, KIF18B, BEND7, SLC44A2, TSHZ1, ZFP36L2, NXPE1, HAUS5, NOTCH1, CREB5, FOXP4, TYW1B, PLEKHG4, PTPN7, CPSF1, PTPRM, TRPS1, WWC3, CCDC116, CNTRL, OTX1, EMC9, XRCC2, JUND, CTDSP2, FLNA, TROAP, TCIM, AASS, SCN5A, RRM2, MSI1, CNTNAP3B, NOD1, ERF, RFFL, ZAR1L, MAP3K1, HES4, CCDC9, QSOX2, GATAD1, CHAF1A, XKR5, TMEM106A, FGFR1, ARHGEF16, RIN2, CPAMD8, GPRC5D, CEP85, BBS2, FHOD1, EYA3, TRERF1, ABCB11, MKI67, FAT1, NHLRC2, IL37, CEP72, DUSP10, TULP3, BTG2, MID1, ZGRF1, KIAA1210, FGFRL1, CFLAR, ATAD5, LLGL1, STK24, ZIC5, PRR11, BMP7, CIMIP2C, CELSR1, LRP5, GLI2, XYLT1, INPPL1, IRF7, FBXL7, OVCH1, USP28, ACAD11, ATP11A, BEND4, SCRN1, TDRD12, LAMB2, INCENP, CHST3, ATF7, BLTP3A, TMTC2, PLEKHH3, ADAMTS6, TONSL, TICRR, XYLB, CASKIN2, EFEMP2, BCL2L11, PTGIR, AFF1, ACTMAP, MAMSTR, ROR1, THSD4, KCNN3, HAND2, CEP192, TCF7L2, RELT, GALP, FAM120C, SREBF1, SCML1, CASZ1, SP1, PCK1, ZNF560, FREM2, GPT2, PRDM16, METTL27, PTBP1, SVIL, ZNF217, ACP6, CLDN18, MINDY1, ETV6, MRC2, HROB, MGAM, MUC1, CCDC134, NKAIN4, ZFP36L1, GPR156, PGLYRP3, SALL1, BIRC7, AR, OTOG, XPNPEP3, GAREM2, MCAM, SPRR3, FOXN4, CUX1, LTBP3, ACOXL, ZNF844, CHRNG, DVL2, MAFF, BMPR1B, RUMY1, LRGUK, ZNF618, WWC2, CDH23, TAB2, LIPG, EML3, BMP1, WASF2, TFDP2, NXPH4, LPIN3, KNL1, IQGAP3, INVS, DLX3, HEG1, CFAP54, INHBB, CENPE, OR2B2, TTLL4, PLEKHA7, IHO1, PHYKPL, ZNF516, RRP8, TAF8, SLC6A16, APLN, RFX2, CREB3L2, TOB2, PIF1, TEX19, FOXM1, AKNA, POU3F4, LDLR, TBC1D1, MYPN, PLAGL1, ACE2, UBE2U, ZNF99, LAMA1, TMEM253, COL5A1, ATP4B, PLCE1, NSD2, EPHA2, C8B, EEF1AKMT3, ITPRIP, PRMT2IP, GLI3, TNFRSF13C, SOX6, AGO3, KIF13A, AQP5, ZBTB20, REST, PDGFRB, HK2, ADGRG1, NCAPD2, NOTCH2, LRRC30, S1PR1, FAM117A, TGFB1I1, PREX2, C21orf58, CCN1, DZIP1L, SYNPO2L, NSUN4, ZNF219, PRKD2, PMFBP1, ANKHD1, H6PD, TMEM221, TOR1AIP2, SEMA5A, STIL, DBF4B, IL36G, PNLIP, RUMY4, CKB, ESPL1, PALLD, SHPK, EEPD1, LAMA3, TCF3, C9orf43, C1orf226, PARD3B, SLC3A2, CCND2, MBOAT4, CDH20, TCF12, SEMA5B, NUP210, MYO10, SOX9, GDPD2, ARL13A, STOX2, PLEKHG1, AFG2A, TGIF2, CDC42EP4, FGFR2, MDC1, JSRP1, WDR62, CA12, DNMBP, HIF3A, NAALADL2, MAGI1, RARA, SPICE1, GPR63, CCDC22, PHLDB3, SCN11A, NBPF14, DDIT4, SERINC2, COL27A1
